Gene lists read by software from the paper's tables and supplementary files (Rummagene). Names were converted to human gene symbols, whatever the organism studied; row order is not kept.

Genes (874): BTF3, CCND1, PTGES3, BST2, PROX1, IL6ST, HDAC3, KRT1, BIRC5, ITGAX, IL1RAP, IL1B, RAC1, PLAC8, COTL1, CLOCK, LGALS1, SOD1, EPHB3, NCR1, NELL2, ITGB2, BST1, BGN, AREG, BMP1, CD27, CLEC4D, CPA3, SMAD2, THBS1, S100A9, STMN1, PPIA, ICAM1, TNFRSF4, AZGP1, TIGIT, HSPG2, FAP, COL4A2, ITGAM, TIMP1, ADGRL4, TXK, REG1A, CRIP1, ITGA5, ACTG2, DUSP5, MS4A1, TNFRSF1A, FABP4, XKR4, RGCC, GATA3, CD48, ACVR1B, KRT80, TPM1, IFNAR2, TAP1, EZR, TNFSF14, GDF15, CCR5, CD9, DDIT3, MXRA8, GC, CCR10, S100A2, RXRA, C5AR2, HAVCR2, HEXB, EFNA1, FOXF1, BMP7, RAG1, ESR1, CTSD, FGF18, STAT1, PTGES2, FN1, CCL17, ANGPT2, KRT16, TLR4, TPM2, EPHB2, TTN, UBA52, FAU, CLEC2D, SMARCB1, B2M, LCN2, PPARD, PGK1, CLU, RGS13, AHR, CCR2, IL20RA, STAT5A, CD163, COL5A1, MYC, LAMA4, OLFM4, GZMB, IL36G, VTN, PHLDA2, PXDN, CDH11, S100A4, GPER1, CD164, RYK, DUSP6, TLR5, VIM, ETV4, TGFB3, CYP1B1, IFI6, CSF3, IL10RA, PCNA, PTEN, APOC1, ICAM2, ANXA4, IL1R1, LY6D, FHIT, MAPK13, CXCR2, CD47, TPI1, TOX, EPOR, FABP5, ENG, CCL18, EPCAM, WNT7A, SREBF1, SMO, TYK2, NOD2, MYH6, DCN, TNFSF9, NPPC, RARRES1, ATG5, HPGDS, VCAN, CFLAR, KRT13, NRG1, MMP2, CD80, DNMT3A, CD58, COL12A1, ACTA2, TNFRSF12A, VWF, ARF1, NPR3, NPR1, KRT5, KITLG, ETS1, FZD8, FASN, SELENOP, ST6GAL1, BAX, TNFRSF1B, IL18R1, WNT5B, SOX4, RIGI, TIE1, FKBP11, IL2RG, BTK, MYL12A, IL12RB2, IFNG, IL3RA, HLA-DPB1, SLC2A1, MMP9, COL9A3, RELT, IFIT3, KLRF1, BIRC3, BCL2L1, TYMS, ACKR4, COL5A2, IGFBP7, CCL8, HBB, MAP2K1, CENPF, BMP5, PTPRC, SORBS1, TUBB, RAMP3, KRAS, BRCA1, S100P, NRXN1, CD3D, APP, LIFR, FYN, BECN1, CD70, IGFBP3, IL32, ADGRF5, GPX3, AR, IL24, LYN, BRAF, IGFBP6, IL16, S100A10, PLAC9, BMP2, DLL1, SAT1, CSF1, CXCL10, CLEC2B, VEGFA, MYL4, ATR, PDGFB, IL33R, CD40, CSF1R, CLEC14A, IL2, NLRC4, NTRK2, CCL20, WNT3, FYB1, ADIRF, SPARCL1, IDO1, APOA1, CNTFR, KLRK1, CIITA, NUSAP1, CALM2, APOD, FES, ITGA1, CD28, RAMP2, CSF2, ITGAE, MGP, PLD3, FZD5, G6PD, DMBT1, G0S2, NKG7, ITGA6, SEC23A, MZB1, COL9A2, TTR, IFNAR1, EPHA4, RARRES2, IL1R2, YBX3, IL12A, IL12RB1, WIF1, IGF2, SOSTDC1, TNFRSF18, ABL1, HGF, DUSP1, ARID5B, ESAM, INSR, CD36, RGS1, SNAI1, IGF1R, IL17A, BASP1, FFAR4, STAT5B, MPO, LDB2, NANOG, VCAM1, CX3CL1, TUBB4B, CALM1, CLEC10A, FKBP5, CLEC4E, CD209, RBPJ, MT2A, COL16A1, LAIR1, IGFBP5, IL22RA1, PRF1, CD276, LY75, NDRG1, VPREB3, CALB1, LYZ, COL17A1, LMTK1, GNLY, ACKR1, TNFRSF21, PIGR, CPB1, CCL19, IL12B, TNFAIP6, IL4R, ADGRL1, CIDEA, CD274, PTGDR2, CRP, WNT9A, CD300A, STAT4, KRT18, HSP90AA1, CYSTM1, IFIT1, S100A6, MRC2, TLR3, CTNNB1, CD3G, COL8A1, PDGFRA, ADGRV1, ALCAM, VEGFC, AKT1, ADGRE5, RGS5, IL6, COL4A1, ACE, HDAC4, FLT3LG, NR1H2, INHBB, ACKR3, CLDN4, CD69, LTB, CASP8, ATF3, CXCL12, ACACB, APOE, AIF1, IFITM1, C11orf96, PGR, FGF7, ADGRE2, KLK3, RPL21, IL1RN, ERBB3, CCR1, TM4SF1, CD81, CD79A, SH3BGRL3, QRFPR, LAG3, MARCO, EPHB6, UPK3A, NR2F2, BMP3, SLCO2B1, SELL, MX1, HMGB2, FGF1, CD4, SLC40A1, CD83, SRGN, IL27RA, CXCR3, FGFR1, CCL28, CLEC7A, CD1C, ATP5F1B, PTGES, OSM, IRF3, PPARG, IL7, PSCA, MMP7, SIGIRR, MAML2, ADGRG3, OLR1, C1QA, RORA, C1QC, CD68, SLA, RAC2, INHA, PDGFRB, CD40LG, FOS, CD14, HLA-DQA1, ITGB6, RGS2, NACA, FZD4, HLA-DPA1, EGFR, GPX1, PDGFA, FGR, NOSIP, TNFSF15, RARB, PTK6, SQLE, COL15A1, RPL37, JAG1, MS4A4A, CD34, TSHZ2, GZMH, PDCD1, ERBB2, IGF1, IL10, VHL, ADGRG6, CXCL13, MT1X, P2RX5, SPRY2, ITM2B, RPL32, JAK1, RPS4Y1, NGFR, PGF, ENO1, ITGB1, INS, CLEC1A, H4C3, SYK, ISG15, AXL, PTTG1, NFKB1, LGALS3, SLPI, ALOX5AP, IL7R, IL23A, ATP5F1E, ADGRA2, CSF2RA, BAG3, IFI44L, KLRB1, SERPINA3, TNFSF4, ANXA1, CXCR6, MYL9, CSK, PLCG1, GCG, EPHA7, JUN, TCF7, ACP5, IL17RB, MET, RAMP1, FCRLA, CD84, TBX21, COL6A1, NR1H3, TSC22D1, TNFRSF11B, NLRP1, CXCL9, CD74, COL14A1, TP53, SFN, BMPR1A, C1QB, LDHA, MFAP5, SNAI2, CD37, MAF, ANXA2, CD55, ITGA9, HCK, SERPINH1, TOP2A, NFKBIA, TNFRSF11A, MIF, EPHA3, ADGRG1, IL11, TNFRSF10A, PNOC, HEY1, MRC1, COL6A2, LDLR, GPNMB, MMP19, FOXP3, PTPRCAP, PDS5A, NOTCH3, ADGRA3, CALD1, CCL21, ADIPOQ, PECAM1, TNFRSF13B, FGFR2, FZD3, THBS2, PSD3, IL20, MERTK, CD3E, CD2, CSF2RB, COL1A2, RPL34, KIT, ICA1, FGFR3, GSTP1, MARCKSL1, HIF1A, SERPINA1, CTSW, NPR2, TGFBR2, LGALS9, VSIR, CTLA4, CCL5, LEFTY1, TYROBP, LAMP2, ITK, BTG1, CD93, POU5F1, CAV1, S100A8, EPHA2, HTT, IFI27, STAT6, EGF, TCL1A, RSPO3, HSP90AB1, MMP12, TLR2, KRT20, COL27A1, ICAM3, UBE2C, DDC, COL6A3, ADGRL2, CALM3, CFD, PFN1, LPAR5, SRSF2, TAGLN, DLL4, ITGA3, ITGAV, SPOCK2, CD38, MYL7, ADGRG5, DUSP4, HLA-DRA, TNNC1, PTK2, S100B, CCDC80, INHBA, COX4I2, ANGPTL1, COL5A3, CST7, MB, ITGB5, LGR5, BMPR2, TNFRSF9, CYP2U1, SPINK1, SQSTM1, IL33, KDR, KRT8, EZH2, IER3, BEST1, LGALS3BP, DUSP2, PARP1, BMP4, JUNB, COL1A1, OAS1, CLEC12A, LIF, PRSS2, GLUL, EFNB2, WNT10B, WNT7B, STAT3, CD8A, KRT15, FLT1, CDH5, TNFRSF14, JAK2, MKI67, CLEC4A, RELA, CDKN3, KRT4, AQP3, MMP1, CD5L, LYVE1, ELANE, TAP2, RPL22, GSN, CCL22, NLRP2, ZFP36, GPR183, ICOS, VWA1, CD19, COXFA4L2, ADM2, OASL, MTOR, HCST, CD24, SRC, TGFB1, CD59, ADGRF1, HSD17B2, GADD45B, CSF3R, CCL11, RUNX3, AHI1, GZMA, CUZD1, RACK1, IL17RE, FFAR2, ITGAL, IRF4, FCGBP, PTGIS, CHEK1, CD22, TCAP, ANKRD1, TPT1, COL11A1, CDH19, FGF9, NLRC5, CSPG4, TNF, FZD7, MS4A6A, GAS6, FGF2, CACNA1C, CXCR4, HSP90B1, COL3A1, CDKN1A, LAMP3, IL1A, TLR1, PTGS2, CEACAM1, SELPLG, ENTPD1, EOMES, TNFSF10, IL17D, LTF, HSPB1, ARHGDIB, IL11RA, BID, TNFSF8, XBP1, ATM, IL2RA, OAS2, COL18A1, CCRL2, KLF2, SPRY4, CD53, BCL2, ST6GALNAC3, LMNA, CXCL14, MMP14, CELSR1, BBLN, DST, CCR7, ITGA8, TNFSF12, TWIST1, FPR1, MSMB, LUM, OSMR, GZMK, YES1, EFNA5, NUPR1, ITM2A, KRT10, HILPDA, RBM47, KRT17, H2AZ1, PSAP, NCAM1, CAMP, TNNT2, ACVR2A, RARG, CSTB, FZD1, JCHAIN, SOD2, HMGCS1, PTGDS, COL21A1, ZBTB16, DHRS2, CASR, CXCR5, CXCL16, PTGS1, EPHB4, CD63, ACVRL1, IL15RA, MECOM, DPP4, IL6R, PPARA, CCL15, CXCR1, INSIG1, CMKLR1, TNFSF13B, RARA, CDH1, HMGN2, IFIH1, IL17B, IL2RB, TEK, CHI3L1, SPP1, CD52, CSHL1, MYH11, MST1R, AZU1, ARG1, IL17RA, NLRP3, FASLG, IL15, FFAR3, EFNA4, IFITM3, IKZF3, TGFBI, CX3CR1, DNMT1, ADGRF3, CASP3, PDGFC, DPT, GLUD1, EMP3, PDCD1LG2, TFEB, CRYAB, CCL2, FGG, CD8B, CXCL17, CD44, IL13RA1, SEC61G
Column: 40364_2025_876_MOESM1_ESM.xlsx-TableS6_FibroblastsMarkers-gene

Genes (629): GADD45B, INS, APOE, CD9, COL16A1, THBS2, EPHA3, CLEC1A, ETV5, FGFR3, ITGAE, VIM, KRT23, TP53, UBA52, FGFR1, GZMH, LY6D, MERTK, INSR, AIF1, CCR10, GLUD1, KRT20, CD69, IL12RB2, INHBB, CD8B, ENO1, LIF, KRT17, VTN, CDKN3, TLR2, CX3CR1, BMP2, ETS1, CD36, NDRG1, EFNB1, IFI6, TOX, ENTPD1, FPR1, CD14, HDAC11, ITGA9, CD74, DUSP6, CDH11, ZFP36, ANKRD1, SMO, IFNAR2, MS4A4A, FABP5, ESAM, IL6R, SPOCK2, FLT1, FKBP5, PNOC, KLF2, LDB2, B3GNT7, BAG3, SELENOP, FGG, ITGAX, S100A8, ITK, CLEC5A, B2M, ICAM3, SPP1, RGS2, ADM2, GNLY, GZMK, POU5F1, MIF, CCL18, DLL4, COL6A3, CCL11, MMP9, H4C3, PTK2, ADIRF, LYZ, ADGRG5, TNFRSF9, MAML2, XKR4, CLOCK, CX3CL1, TLR4, BIRC5, PIGR, CD40LG, IL7R, LYVE1, BST2, CTSW, EFNA5, KRT16, NELL2, VWA1, H2AZ1, IL16, JUN, COL6A2, COL3A1, RGS5, IL20, TNFSF10, ACKR4, S100A6, CCND1, ACVRL1, AZGP1, LGALS9, CD8A, SMAD4, DUSP1, DUSP5, CXCL14, CFLAR, SLCO2B1, CD68, IL17RB, JUNB, FZD7, TIGIT, KLRB1, CALM2, CALM3, PDGFA, DNMT1, CD59, COL5A3, ACKR1, HCST, CRYAB, ESR1, PLAC9, MRC1, TPI1, TNFRSF14, IL18R1, LCN2, KDR, IL11RA, NFKBIA, ADGRF5, KRT4, MARCO, ITGB2, COXFA4L2, IKZF3, KRT13, EFNA1, IFI44L, CD70, NR2F2, TACSTD2, RSPO3, APOD, SQSTM1, CXCL12, FZD5, STAT5A, GATA3, IRF4, DHRS2, CD38, MZB1, TIMP1, GSN, CNTFR, MMP14, TLR8, SRC, NOTCH1, RORA, MYL12A, HSP90AA1, TAP1, TGFBR2, CTNNB1, CD86, HDAC1, RPS4Y1, PTK6, APP, IL2RA, BTF3, TAGLN, RBM47, FYB1, NPR1, IL4R, PRF1, RAC2, CD209, LAMA4, GPBAR1, ANGPT2, MMP19, IGF1R, IL12RB1, EZR, HMGN2, TGFBI, FGF9, SERPINA3, GDF15, RPL21, COL1A1, ADGRF3, CD4, DDIT3, SOX9, COL6A1, EPHB2, C1QB, FFAR3, CLEC12A, PTGDS, TAP2, ATG12, BMP7, ADGRG1, JAK1, CXCR2, COL5A1, ATR, IL11, MTOR, DDC, PSAP, NUSAP1, CCL28, JAG1, SRGN, CD93, MYH6, IL3RA, SERPINA1, COL4A2, SEC61G, CLEC4A, CRIP1, COL1A2, CXCR6, TNFRSF18, LMNA, CLEC2D, HLA-DPB1, ADGRA3, HSPB1, TNFSF14, CLCF1, CLEC14A, STAT4, CST7, PECAM1, CCR7, HEXB, FOXF1, ADGRE5, FGF18, EFNB2, CLEC2B, IFITM1, VEGFC, RARB, CXCR5, CXCL13, ARHGDIB, CALM1, CD5L, LYN, CUZD1, PPARA, TTR, CCR2, PDGFB, IL23A, RAMP1, SMARCB1, OLFM4, ATP5F1B, MECOM, IFNG, COL12A1, BCL2, TSC22D1, NCAM1, RAC1, LIFR, TM4SF1, CD53, GSTP1, RARRES2, SST, SLC40A1, ANXA1, LPAR5, TNFRSF4, PXDN, LAG3, TNFRSF12A, KRT18, PTGDR2, ARG1, PTPRCAP, MGP, VHL, CTLA4, STMN1, NPR2, CD300A, LGALS3BP, TBX21, S100A4, CCL22, IL1B, PTEN, S100A10, NOTCH3, CAV1, CCL8, IGFBP3, SOD2, CD24, TNFSF9, CXCR3, IL6ST, FGF13, PTGES, CLU, NCR1, KRT8, ATM, IL17A, MT2A, PTGS2, BGN, ITGA6, TNFSF12, CCDC80, SORBS1, CAMP, FAU, IL33, GAS6, FZD4, PDCD1, CXCR4, HIF1A, EPHB6, BIRC3, APOC1, HSP90AB1, PRSS2, ITM2B, ADGRG6, S100A2, SLPI, CCL15, CD28, GPR183, GC, HGF, ZBTB16, CD84, EPOR, DUSP2, ERBB3, IL20RA, ADGRA2, VEGFA, DPT, ADGRL4, TPM2, APOA1, CEACAM1, ITGA2, G6PD, CSF1, SQLE, COL18A1, BMP1, IL17D, ANXA2, CXCL16, CD79A, RPL37, ELANE, HTT, MYL7, CD3E, CD27, BMP3, ITGA5, VPREB3, AHI1, CCR1, LAIR1, CTSD, CHEK1, LEP, CLDN4, PTPRC, LGALS3, PDGFC, SOX4, AR, C1QC, NANOG, IL2RG, VEGFB, MSMB, YES1, PFN1, GLUL, ALCAM, IFIT1, EZH2, ATP5F1E, IL1R1, RAMP2, HLA-DPA1, NRXN1, IL34, CD274, HSP90B1, LTB, SIGIRR, RACK1, ITGB1, CSF2, IL27RA, CD163, PGK1, HMGCS1, CD34, IGF2R, RYR2, CD276, PRTN3, ST6GAL1, OSMR, NUPR1, DCN, CD2, EPHB4, P2RX5, PROX1, CXCR1, IGFBP7, PARP1, IGFBP5, ICAM2, COL17A1, IGF2, LEFTY1, ICOS, TIE1, SERPINH1, ENG, CD83, S100A9, KLRF1, CD48, BMPR2, CD37, CD81, MARCKSL1, HSPG2, CD164, MYL4, IL36G, GZMB, FASLG, COTL1, ITGAL, SOD1, COL4A1, SPRY4, SREBF1, WNT3, CCL21, NRXN3, ITGB5, GZMA, EGF, CXCL5, COL11A1, MT1X, TGFB1, AZU1, ACP5, DPP4, PTGIS, CHI3L1, TUBB4B, SFN, ATG10, FASN, ACE, KRT19, THBS1, SLA, MX1, NLRP2, NLRC5, CRP, C5AR2, BTG1, BMP5, TEK, REG1A, TOP2A, CLEC4D, RGS1, IL32, MAPK13, MFAP5, TNNT2, ICAM1, TNFAIP6, NOD2, DMBT1, CDH5, IFITM3, ACVR2A, EPCAM, CELSR2, NPPC, LGALS1, IL33R, FFAR2, FCRLA, CCR5, CCL5, MS4A6A, FABP4, BBLN, ACTA2, HCK, MAF, KLRK1, IL1RAP, MPO, NLRP1, CCL19, NR1H3, ACTG2, NKG7, DDR1, WNT11, BEST1, CD63, ST6GALNAC3, OASL, NACA, FLT3LG, CSF1R, VWF, PPIA, SOSTDC1, CTSG, LUM, C1QA, VSIR, RGCC, GPX3, CD33, BASP1, FN1, PLAC8, TPT1, TUBB, HLA-DRA, RUNX3, CALD1, TXK, NLRP3, SPARCL1, C11orf96, ISG15, ARF1, RAMP3, TNFRSF1A, COL15A1, TLR5, MMP2, IL2RB, THSD4, CCL2, IFI27, MYL9, EFNA4, YBX3, KLK3, PSD3, CD52, TPM1, SH3BGRL3, EPHA2, S100B, CHEK2, CASP8, WIF1, COL14A1, CSHL1, ACACB, STAT1, TNFRSF13B, TCAP, INSIG1, CD47, CD1C, KRT10, ITGB8, PDGFRA, HDAC4
Column: 40364_2025_876_MOESM1_ESM.xlsx-TableS7_EndothelialsMarkers-gene

Genes (791): AR, RARG, MXRA8, RYR2, HSPG2, CD164, HEY1, IL12B, CD40, BCL2, ITGA1, SELENOP, CLEC1A, LPAR5, RARA, COL18A1, CST7, DDIT3, SCG5, FN1, VHL, TLR2, PTEN, TYROBP, PTGDR2, MPO, NR2F2, KLRB1, CCL20, MAPK13, CLEC7A, THSD4, RPL34, CD59, DHRS2, FOXP3, AGR2, COL6A1, IL6ST, SORBS1, LGALS1, IFI27, PDGFA, NUPR1, PDCD1, CLEC10A, MARCO, CD79A, KRT13, IL20, GAS6, GDF15, GPX1, NLRP3, IFITM1, HSP90AA1, CTSD, TTR, ITGAX, CSF1, GLUD1, ARG1, FGFR2, CASP3, SMAD3, KRT23, ICAM2, RELT, KIT, ROR1, FOXF1, XKR4, RXRA, GPX3, NR1H2, NDRG1, FZD6, RAG1, IL17B, IL12RB1, HLA-DPA1, ETS1, RGS5, KRT16, SQLE, TBX21, KRT7, KLRK1, JAK1, COL16A1, G6PD, AIF1, IFNGR2, VIM, IGFBP3, AXL, EFNB2, LDB2, STAT5A, HBB, IL1RAP, NCAM1, IL22RA1, COL1A1, RORA, EPHB3, BCL2L1, CUZD1, ICA1, MTOR, APOC1, VCAN, INHBA, TNFRSF14, ADGRF5, MMP14, SNAI1, TSC22D1, STAT6, MRC1, CX3CR1, NFKBIA, WNT10B, AHI1, S100A10, FABP4, LY75, RPL32, LYVE1, CXCL17, ENO1, CCL26, OLR1, CSPG4, RSPO3, IL2RB, NOSIP, LUM, VEGFA, IL2, TNF, FAU, TUBB, COL6A2, BEST1, VCAM1, SOD1, CD68, NLRC5, CXCR2, BST2, LCN2, MMP12, SH3BGRL3, CD80, MMP19, ITGAL, FASLG, CXCL10, ITGB2, OLFM4, BMPR1A, HILPDA, IFNAR2, NRXN3, TYK2, S100B, CXCL12, IL10RA, ACE, JCHAIN, EFNA1, ARHGDIB, TGFBR2, ANXA1, IGFBP6, FASN, COL27A1, LDLR, CD33, FGG, YES1, IFI6, COL9A3, LYZ, TCAP, EPHA2, MYL12A, TGFBI, ACKR1, CCL19, CCL5, IL12A, KRT80, XBP1, ADM2, SYK, SAT1, RYK, TIE1, LIF, ADGRE5, ITGAE, TFEB, CLEC4D, CXCL16, CD36, CXCR3, ADIRF, MAP2K1, VWF, NELL2, CSK, FGF18, WNT5A, IL2RA, IL32, SOX4, MS4A6A, IL17A, IFIT3, SIGIRR, TUBB4B, TAP2, PTGES3, INSIG1, CD2, ADGRG6, PGK1, CLEC4E, LAMA4, PPIA, ACVRL1, UBA52, BIRC3, NPR2, IL11, IL1A, ICAM3, ITGAV, ANXA2, PSAP, S100A2, CD34, SPINK1, NACA, ITM2B, ACP5, LGALS9, PTGS2, OAS3, TLR4, HMGB2, CHI3L1, LGALS3, S100A8, IL1R1, SOX9, RGCC, CFD, ITGA5, PNOC, TIGIT, CYP1B1, TIMP1, KRT19, ANGPT1, H4C3, FPR1, ISG15, CCL21, CYSTM1, THBS2, PRF1, CD40LG, EOMES, CD163, HLA-DQA1, CALD1, SEC61G, MYL7, IL18, VEGFD, CXCL8, CD48, HDAC3, HMGN2, QRFPR, SELL, CCL17, NOD2, LAG3, KITLG, CIDEA, CEACAM6, ATR, ITGA6, APOE, COXFA4L2, CCL22, COL4A1, OAS1, PLAC9, ADGRL2, JAG1, FCRLA, IL2RG, KRT1, CLEC4A, TM4SF1, OAS2, ATP5F1E, PDCD1LG2, NR1H3, MGP, COL1A2, CD53, APOA1, ZBTB16, RAMP3, ITGAM, GPBAR1, CASP8, GLUL, CFLAR, TNFSF10, CSHL1, C11orf96, POU5F1, GSTP1, ETV5, FAP, CXCL13, RGS1, FKBP5, COL12A1, CD74, LGALS3BP, EGFR, COL17A1, IFNAR1, TNFSF12, HDAC1, ENTPD1, CD81, B2M, MMP1, TNFRSF1A, FOS, TCF7, MST1R, ACKR4, ANXA4, TNFRSF18, COL5A1, BIRC5, SLC2A1, LMTK1, TLR3, PLAC8, RARRES1, COL21A1, ESAM, FYB1, IL7, SLA, ITGA8, SEC23A, TAP1, STAT3, VPREB3, PTK6, PTK2, HSP90AB1, MYL4, NPR3, SMO, MRC2, NPPC, ADGRA2, FFAR3, PTTG1, SOD2, IL17D, PTPRC, BMP3, CD274, IL12RB2, FGR, RAC2, LEFTY1, MYH11, RAMP2, EPHA3, IGFBP7, RXRB, SOSTDC1, TLR1, CSF3, KRT8, CRIP1, FLT1, SERPINA3, MET, PXDN, HAVCR2, NOTCH1, MAML2, NGFR, OSM, CD3E, STAT1, CD44, ZFP36, IL27RA, YBX3, RPL37, TNFAIP6, MMP2, LTF, NPR1, MS4A4A, TNFSF9, S100A4, GPR183, SERPINH1, CCR10, FYN, CCR5, IL1R2, CCL11, SLCO2B1, IL1RN, DUSP5, ITM2A, PDGFC, COL4A2, PCNA, LAMP2, DNMT3A, KRT5, UBE2C, TNFRSF12A, CSF3R, TYMS, LTB, MSMB, FGF9, CALM2, MX1, WNT5B, CCND1, GSN, EPHB6, FGFR1, C1QB, COL3A1, GPER1, TWIST1, PGF, KRT86, FFAR2, NCR1, ACKR3, EPOR, ACACB, CCR7, TNNC1, PPARG, CLEC2D, CD209, CLCF1, ANKRD1, IER3, CEACAM1, HEXB, PRSS2, RPL22, IL15, FLT3LG, PDGFRA, DLL1, IL15RA, CD8B, CCL8, ADGRF1, DNMT1, CSTB, PTGIS, KRAS, CXCL5, IAPP, PGR, NOTCH3, EMP3, TNFRSF11B, IL13RA1, PTGDS, EFNA4, SPRY2, SLC40A1, APOD, ITGA2, GC, AZU1, IGF2R, TPM2, COL9A2, TGFBR1, LIFR, KLK3, CTLA4, DPT, PRTN3, LTBR, DUSP6, RARRES2, IL34, CXCR6, P2RX5, COL6A3, CCL15, CCR1, UPK3A, SRGN, TAGLN, MIF, IRF4, ITGB1, CD19, BTG1, INSR, MZB1, SMARCB1, APP, CTSW, TNFRSF4, SPP1, IL10, IFIT1, JUN, IGFBP5, JAK2, CMKLR1, SRSF2, LDHA, CXCR1, CD14, EPHB2, CD69, CHEK2, S100A6, ITGB6, CDKN1A, BTF3, MMP7, ST6GALNAC3, IL17RE, NANOG, FZD4, KRT18, SRC, IL17RA, OASL, LAIR1, SELPLG, ERBB2, PECAM1, INS, NUSAP1, ENG, RUNX3, COL14A1, G0S2, CASR, ADGRL1, ADGRG1, ADGRA3, MMP9, PTGES, HCST, WNT9A, ETV4, TPI1, RIGI, CXCL14, MAF, GSK3B, PARP1, CD9, HSD17B2, PROX1, SERPINA1, HMGCS1, AZGP1, GADD45B, STAT5B, CRP, RPL21, DDR1, IFITM3, RACK1, BBLN, DCN, IL23A, C5AR2, KDR, HCK, CD3D, STAT4, ADGRL4, ELANE, HLA-DRA, ATP5F1B, MERTK, MYC, PFN1, LAMP3, ACVR2A, CD58, CD93, ARF1, ITGA9, IL33R, CLEC2B, WNT7B, DUSP4, CDH5, WNT3, RAMP1, TOX, IDO1, VEGFC, PLD3, DLL4, KLRF1, CLU, VWA1, C1QC, CXCR5, IL36G, TEK, ALOX5AP, CD27, CD276, GPNMB, TCL1A, CSF2RB, FZD1, IL1B, BMP2, CALM3, IL7R, TNFSF14, DST, MT1X, IL11RA, TNFSF13B, INHBB, CIITA, TPM1, EGF, IL3RA, BID, CD37, HDAC11, THBS1, IFI44L, RBPJ, RELA, CRYAB, CCL2, DUSP2, IGF1R, NLRP1, BMP4, ITGB5, BST1, BGN, NFKB1, CLEC5A, ADGRG5, FHIT, TNFRSF9, TNFSF8, NRG1, TP53, SPARCL1, BMP1, GATA3, FCER1G, EPHB4, CCL18, MARCKSL1, CD4, COL15A1, INHA, LGR5, CD55, KLF2, CDH11, CACNA1C, TNFRSF10D, KRT17, COTL1, MS4A1, TNFRSF21, IL33, BMP7, CD24, ATM, CD1C, CLOCK, ADGRE2, CALB1, OSMR, COX4I2, CAV1, HSPB1, NKG7, CD47, AQP3, IL6, ALCAM, RARB, TTN, CD52, MYL9, C1QA, BAG3, TPT1, MAPK14, ICAM1, NLRC4, CD8A, BASP1, ADGRG3, CLEC14A, ANGPT2, CLEC12A, GZMH, LYN, ACTG2, RB1, IFIH1, CD5L, HLA-DPB1, PSD3, LY6D, SPOCK2, JUNB, RPS4Y1, IKZF3, CXCR4, NRXN1, IL18R1, PTPRCAP, HSP90B1, CSF2RA, CD300A, FGFR3, PDGFRB, TNFRSF17, CCR2, S100P, CD38, VSIR, BMP5, CD3G, H2AZ1, TGFB3, SPRY4, CD63, CSF1R, RGS2, CTSG, GZMB, MSR1, FGF12, ACTA2, LEP, S100A9, CXCL9, CCL13, TGFB2, EFNB1, DUSP1, IL10RB, MT2A, GZMK, CAMP
Column: 40364_2025_876_MOESM1_ESM.xlsx-TableS8_MphMarkers-gene

Paper: PMC12784477 (part 2 of 2)
